Gene lists read by software from the paper's tables and supplementary files (Rummagene). Names were converted to human gene symbols, whatever the organism studied; row order is not kept.

Genes (8): C6, C2, C3, C12orf57, C7, C9, C4A, C5
Column: pnas.2621855123.sd01.xlsx-Sheet1-Unnamed_43

Paper: PMC13552656
